Paper: PMC7832503
Gene lists read by software from the paper's tables and supplementary files (Rummagene). Names were converted to human gene symbols, whatever the organism studied; row order is not kept.

Column: TEMI_A_1870412_SM0226.xlsx-Sheet1-Table_S2_The_candidate_genes_identified_by_single_gene_testing_of_rare_functional_SNVs
Caption: Table_S2.xlsx  Click here for additional data file
Genes (126): ZSCAN25 DDX55 AFG2A ALOX15B PLEKHG5 CERS4 FRMPD1 TBL3 OR5H1 OCSTAMP WDHD1 BMS1 FXYD5 MROH1 ARHGAP23 BRWD1 NDST2 NCKAP5 CATSPERD TBC1D24 IGHMBP2 CPVL EGFLAM OVOL2 MBP DNAH2 MKI67 UGT2B28 PSMG2 KCNK4 MRC2 TBCD CATSPERZ SARS2 NAV1 MGME1 PRG4 SLC13A1 CYP3A5 TRAF7 CLUH CLRN1 GPR149 FCGBP ULK1 ANK2 IRF5 IL10 MYO1A CYP2A7 TRAPPC9 GNPTG AQP5 RPP40 TACC2 TTC16 MYO16 EFHB TJP2 NLRC5 HSF2BP CEMIP2 PPP1R37 FLT3LG CAPN15 PHLDB1 DUOX2 RAPGEF3 CCDC85C NPHP4 ZNF419 SAP30BP DIP2A HDAC10 ZSCAN20 SLC15A3 MAVS RNF175 CAGE1 BST2 MITF RECQL5 PCDH15 QSER1 MAPK12 TSPYL6 EXOC3L1 SHANK1 ABCA5 GP6 PIGG AKAP9 SLC27A5 ZFPL1 CFAP43 PTGFRN NCOA3 BCS1L FTSJ3 GOLGB1 PFKL NIBAN3 ACBD3 SLC17A5 KRT86 DPH1 CHN2 TGFB1I1 OSBPL10 GLIPR1L2 CEP192 CDH15 WASHC4 FAM234B TMEM144 NOD2 RFPL3 MVB12A DNAH6 SON ZNF346 CCNK CDCA5 BSG ITIH5 SCUBE3

Column: TEMI_A_1870412_SM0227.xlsx-Sheet1-Unnamed_1
Caption: Table_S3.xlsx  Click here for additional data file
Genes (126): PTGFRN SCUBE3 MGME1 NPHP4 PIGG GPR149 CCDC85C NOD2 CATSPERD TBL3 KCNK4 CCNK AKAP9 TSPYL6 MITF MVB12A TRAF7 KRT86 TRAPPC9 FCGBP RPP40 CERS4 PCDH15 ZSCAN20 NIBAN3 BST2 OR5H1 TBC1D24 SHANK1 SARS1 BSG IL10 TACC2 SARS2 SLC27A5 OSBPL10 ITIH5 ARHGAP23 CLRN1 TGFB1I1 PHLDB1 TJP2 PFKL CEMIP2 FTSJ3 GOLGB1 BCS1L UGT2B28 EFHB GP6 IGHMBP2 NCKAP5 AQP5 ZFPL1 SLC13A1 CYP2A7 NDST2 CYP3A5 TMEM144 CAGE1 CDCA5 NLRC5 EXOC3L1 RFPL3 ZNF419 TTC16 FXYD5 MYO16 SAP30BP ZNF346 MRC2 DDX55 CLUH CDH15 PSMG2 WDHD1 DIP2A DPH1 MBP NAV1 BRWD1 DNAH2 RAPGEF3 HSF2BP CFAP43 ULK1 AFG2A DUOX2 ZSCAN25 RECQL5 NCOA3 HDAC10 EGFLAM PLEKHG5 CAPN15 ALOX15B BMS1 RNF175 PRG4 DNAH6 FRMPD1 SLC15A3 CATSPERZ FAM234B OVOL2 OCSTAMP ACBD3 SON MROH1 CPVL QSER1 IRF5 MYO1A SLC17A5 CEP192 WASHC4 GLIPR1L2 ABCA5 GNPTG ANK2 CHN2 FLT3LG PPP1R37 TBCD MKI67 MAPK12

Column: TEMI_A_1870412_SM0228.xlsx-Sheet1-Table_S4_The_hub_genes_detectded_using_12_topology_analysis_methods_by_cytoHubba
Caption: Table_S4.xlsx  Click here for additional data file
Genes (31): NOD2 TRAF7 SLC15A3 RAPGEF3 HDAC10 BMS1 ANK2 MAVS IRF5 MKI67 RPP40 TBL3 BST2 FLT3LG IL10 NLRC5 GPR149 MAPK12 MBP AKAP9 GOLGB1 CDH15 ACBD3 WDHD1 FTSJ3 NCOA3 CEP192 DUOX2 DDX55 CDCA5 NPHP4

Column: TEMI_A_1870412_SM0225.xlsx-Sheet1-Unnamed_12
Caption: Table_S1.xlsx  Click here for additional data file
Genes (11): PCGF3 FGF12 MIPOL1 GLB1L3 BCAS4 PTBP3 MICAL3 TAFA1 AFF4 HTR1E MMP26
